Paper: PMC9221141
Source: Rummagene, which extracts columns of genes from supplementary tables. Genes are given as human symbols even where the study used another organism, and not in the table's order.

Column: cancers-14-02898.nxml--Unnamed_2
Caption: T and B lymphocytes, and natural killer and myeloid cells using specific antibodies (see **Table 1**)  Immune biomarkers used for phenotypic characterization of immune cell subsets. Different subpopulations of interest were studied, up to a total of 107, through the expression or not of these basic biomarkers, making multiple combinations with themIL6RPSGL1SLANTie2PD1TIM3TSP1
Genes (7): CD244, CTLA4, CXCR4, IL10RA, CD47, IL3RA, GRK2

Column: cancers-14-02898.nxml--Unnamed_3
Genes (8): SECISBP2L, IL6R, KLRC1, IL17A, KLRC2, LAG3, GRK2, SELPLG
